Source: Rummagene, which extracts columns of genes from supplementary tables. Genes are given as human symbols even where the study used another organism, and not in the table's order.

Genes (5): CD70 FAP PDPN S100A4 MCAM
Column: main.nxml-Table_1-CAFmarker

Paper: PMC12276570
